Paper: PMC7050393
Gene lists read by software from the paper's tables and supplementary files (Rummagene). Names were converted to human gene symbols, whatever the organism studied; row order is not kept.

Column: v1.xml-Table_2-Unnamed_0
Genes (13): CXCL10, ACE, SERPINE1, CXCL13, CCL5, IL18, IL15, CRP, TIMP1, LCN2, IL6, ESR1, MMP3

Column: v1.xml-Table_3-Marker
Genes (10): TIMP1, IL15, CXCL13, IL18, CXCL10, CRP, MMP3, ESR1, ACE, IL6
